Paper: PMC11122545
Source: Rummagene, which extracts columns of genes from supplementary tables. Genes are given as human symbols even where the study used another organism, and not in the table's order.

Column: ijms-25-05532.nxml-Table_1-Gene
Genes (16): CXCL1, CCL11, CXCL3, IL17A, CCL2, CCL21, IL22, CRP, CXCL2, CXCR1, BCL6, IL1B, CCL16, FASLG, CD40, CXCL5

Column: ijms-25-05532.nxml-Table_1-Gene_1
Genes (13): CCL24, CCR2, ITGB2, CD40LG, CXCL9, CCL22, CXCL10, LY96, NOS2, CCR1, IL23R, IL23A, C3AR1
